Paper: PMC7034404
Gene lists read by software from the paper's tables and supplementary files (Rummagene). Names were converted to human gene symbols, whatever the organism studied; row order is not kept.

Column: medscimonit-26-e920261.nxml--Gene_symbol
Caption: 34 degree, followed by COL3A1, COL1A2, BGN, COL5A2, THBS2, TIMP1, SPP1, PDGFRB, and COL4A1 (**Table 4**)  Connectivity and regulation of the top 10 hub genesCOL1A1COL3A1COL1A2BGNCOL5A2THBS2TIMP1SPP1PDGFRBCOL4A1
Genes (10): BGN, COL1A1, COL1A2, COL3A1, COL4A1, COL5A2, PDGFRB, SPP1, THBS2, TIMP1
